Gene lists read by software from the paper's tables and supplementary files (Rummagene). Names were converted to human gene symbols, whatever the organism studied; row order is not kept.

Genes (49): ABI3BP ADTRP AGT AHR ANGPT2 CCDC68 CCL21 CLEC2D CXCL12 DMD DOCK8 DPT ESM1 FAM20A FHL1 GFRA1 GJA1 GPNMB HES2 IL6ST IRF2 KCNE3 KCNJ2 KIAA0930 LMLN MAP2K6 MARCO MFAP4 MS4A4A MYCT1 N4BP3 NRXN1 OLFML3 PLAG1 PLEKHH2 RELN SEPTIN4 SPRY2 STON1 SYNPO2 TMEM158 TNFSF13B TPD52L1 TPM2 TRPC6 VCAM1 VWA5A WASF3 ZC3HAV1
Column: 12964_2026_3136_MOESM1_ESM.docx-1-Gene_name

Genes (47): AASS ABHD5 ACSL4 AGXT ANGPTL8 ARG1 ASL ASS1 CHAC1 CLDN2 CPS1 CTSL EBPL FBP1 FGF21 FUT1 GALNT2 GARS1 GIPC2 GNMT HEXIM1 HGD HPD IFRD1 ITGB5 LAX1 LNX2 LOXL4 MIOX OAT PARM1 PSAT1 S100G SDS SESN2 SLC13A3 SLC15A1 SLC17A4 SLC1A2 SLC35D2 SLC7A5 SORD SPOCK1 SULT1A3 SULT2A1 TRIB3 WNT2B
Column: 12964_2026_3136_MOESM1_ESM.docx-3-Gene_name

Genes (48): AGMO AKAP7 BTBD6 C1RL C2CD2L CCDC134 CCDC170 CCNL1 CTSO DES DTX3 EHF ESM1 ETFRF1 F11 FAM222A FAXDC2 GNA11 GNAZ GPCPD1 LMTK3 MAN2C1 PALM3 PCGF2 PGP PRPSAP1 S100G SEPTIN5 SLC13A3 SLC37A2 SLC6A9 SULT2A1 TBC1D1 TDP1 TFDP1 TGFB1I1 THAP11 THAP9 TMEM100 TMEM106A TYSND1 VASN VASP VCAM1 WDR41 ZBTB37 ZC3H12A ZFPM1
Column: 12964_2026_3136_MOESM1_ESM.docx-4-Gene_name

Paper: PMC13746676
